Paper: PMC9505374
Source: Rummagene, which extracts columns of genes from supplementary tables. Genes are given as human symbols even where the study used another organism, and not in the table's order.

Column: NIHMS1829260-supplement-Table_S3.xlsx-Sheet1-geneid
Caption: in GO terms relating to neuronal cell fate, migration, proliferation, and differentiation (Figures 3C; **Table S3**)
Genes (169): ACE, ACSS1, ADGRE2, AFF3, AGPAT3, AK5, APP, ARHGAP22, ATP5PO, B3GALT5, BACE2, BRWD1, BTG3, C2CD2, CACNA1H, CACNG8, CADM4, CALCOCO1, CAPN6, CBR1, CBR3, CCT8, CD34, CDH13, CEMIP, CFAP298, CHN1, CLDN6, CLEC11A, CNTNAP1, COL13A1, COL15A1, COL18A1, COL6A1, COL6A2, COL7A1, CPE, CPM, CPT1A, CRHBP, CRYZL1, CSTB, CYP2S1, CYYR1, DIO3, DNMT3A, EDARADD, EFNA2, EGFL6, ENTPD6, ETHE1, ETS2, EVA1C, FAP, FMOD, FOXO6, FXYD6, GALNT6, GNG11, GPR37, GSE1, HECW1, HEMK2, HLCS, HMGN1, HOPX, HOXA11, HOXA13, HOXA5, HOXA6, HOXA7, HOXB4, HOXB9, HOXC10, HOXC4, IFNAR1, IFNGR2, IL17RD, ITSN1, KCNH2, KCNMA1, KDR, KIF5A, KRT19, LDB2, LRRN1, LRRN2, MAFB, MEIS3, MGAT4C, MGAT5, MIS18A, MLPH, MORC3, MRPS6, MSI1, NCAM2, NDUFV3, NHSL3, NID2, NPNT, NPR1, NRIP1, NSG1, NTF3, PAK3, PALMD, PARVB, PAXBP1, PCDHGB6, PDE1C, PDXK, PFKL, PIANP, PIGP, PKNOX2, PMP22, PPL, PRR29, PSMG1, PTPRS, PTTG1IP, RAC2, RASGRF2, RNASE1, RRP1, RRP1B, RWDD2B, SAMD11, SAMSN1, SBK1, SCAF4, SCUBE3, SEMA3F, SLC12A8, SLC27A3, SLC7A7, SLIT3, SLITRK5, SLX9, SNTB1, SOD1, SPP1, SSC4D, SUCNR1, SULF2, SUMO3, SYNJ1, TAFA5, TBX20, TGM2, THBS1, TIAM1, TIMP3, TMEM59L, TNFRSF21, TOX2, TPST2, TRIB2, TTC3, TUBB2B, UBE2G2, UNC5C, URB1, USP16, USP25, VPS26C, ZBTB21, ZNF185
